Paper: PMC5461540
Gene lists read by software from the paper's tables and supplementary files (Rummagene). Names were converted to human gene symbols, whatever the organism studied; row order is not kept.

Column: 10.1074_M116.065490_mcp.M116.065490-2.xlsx-Knight_SuppTable_SAINTexpress_t-Unnamed_2
Caption: Supplemental Data
Genes (397): ABLIM1, ACAT1, ACTA1, ACTB, ACTBL2, ACTG1, ACTN1, ACTN4, ACTR2, ACTR3, ACTR3C, AHNAK, AJAP1, AKAP8, ANTXR1, ANXA2, AP1B1, AP2A1, ARPC1A, ARPC1B, ARPC2, ARPC3, ARPC4, ARPC5L, ATAD3A, ATP5F1A, ATP5F1B, ATP5MF-PTCD1, ATP5PB, ATP5PO, BASP1, C1QBP, CALD1, CALM2, CAMK2D, CAMK2G, CANX, CAPZA1, CAPZA2, CAPZB, CBR1, CBR3, CBX3, CCDC50, CCN2, CCT3, CCT6A, CD44, CD59, CFL1, CFL2, CHCHD3, CHD3, CHMP4B, CLINT1, CLTC, COBL, COL5A1, COPB2, CORO1C, CORO2A, CPS1, CTNNA1, CTNNB1, CTTN, DBN1, DDB1, DDOST, DDX17, DDX3X, DDX46, DDX5, DHX15, DHX9, DLST, DNAJA1, DNAJA3, DNAJC10, DOCK7, DPM1, DPY30, DST, DYNLL2, EEF1A1, EEF1B2, EEF1D, EEF1G, EEF2, EFHD1, EIF3F, EMD, EPPK1, FAM120A, FASN, FAU, FLII, FLNA, FLNB, FXR2, GAPDH, GIPC1, GLRX, GNAI2, GRPEL1, GSN, GSTM1, GSTM3, GSTM4, GSTP1, H1-2, H1-5, H2AC1, H2AC19, H2AC21, H2AC8, H2AX, H2AZ1, H2AZ2, H2BC3, H2BC5, H3-3A, H3C13, H3C7, H4C11, HNRNPA1, HNRNPA2B1, HNRNPAB, HNRNPC, HNRNPD, HNRNPDL, HNRNPF, HNRNPH1, HNRNPH3, HNRNPK, HNRNPL, HNRNPM, HNRNPR, HNRNPU, HSD17B10, HSP90AA1, HSP90AB1, HSPA1B, HSPA5, HSPA8, HSPA9, HSPB1, HSPD1, IMMT, INF2, IPO9, IQGAP1, ITPR1, ITPR3, ITPRID2, KDELR2, KHDRBS1, KIF20A, KIF23, KPNA4, KPNB1, KRT1, KRT10, KRT17, KRT18, KRT19, KRT2, KRT7, KRT77, KRT8, KRT9, LANCL1, LGALS1, LIMA1, LIMCH1, LMNA, LMNB1, LMO7, LRP1B, LRRFIP2, LUC7L2, LUC7L3, LUZP1, MACROH2A1, MAP1B, MAP1S, MAP7, MATR3, MED1, MELK, METTL26, MISP, MPRIP, MRE11, MRM3, MT-CO2, MTREX, MYH10, MYH11, MYH14, MYH9, MYL12A, MYL12B, MYL6, MYL6B, MYL9, MYO18A, MYO19, MYO1B, MYO1C, MYO1E, MYO6, NDUFA5, NEXN, NOLC1, NONO, NPM1, NUCLEOLIN, NUMA1, P4HB, PALM2AKAP2, PANX1, PARP1, PAWR, PCBP1, PCSK5, PDCD10, PDCD6, PEX14, PGAM5, PHB1, PHB2, PHGDH, PKM, PLEC, POLRMT, PPIB, PPL, PPP1CC, PPP1R12A, PPP1R18, PRDX1, PRKDC, PRPF8, PTBP1, PUF60, RACGAP1, RACK1, RAD50, RAI14, RASSF3, RBBP4, RBBP7, RBM14, RBM39, RBMX, RBMXL2, RCC2, RMDN3, RPL10, RPL10A, RPL11, RPL13, RPL13A, RPL14, RPL15, RPL17, RPL18, RPL18A, RPL19, RPL21, RPL22, RPL23, RPL23A, RPL24, RPL26, RPL27, RPL27A, RPL29, RPL3, RPL30, RPL31, RPL35, RPL36, RPL37A, RPL38, RPL4, RPL5, RPL6, RPL7, RPL7A, RPL8, RPL9, RPLP0, RPLP1, RPLP2, RPN1, RPS10, RPS10-NUDT3, RPS11, RPS13, RPS14, RPS15, RPS15A, RPS16, RPS17, RPS18, RPS19, RPS2, RPS20, RPS23, RPS24, RPS25, RPS26, RPS27, RPS28, RPS3, RPS3A, RPS4X, RPS5, RPS6, RPS7, RPS8, RPS9, RPSA, RRM1, RSL1D1, RTCB, RTRAF, RUVBL2, S100A10, SCRIB, SERBP1, SET, SF3B1, SFPQ, SH3BP4, SLC25A1, SLC25A13, SLC25A3, SLC25A5, SLC25A6, SLC7A5, SLX9, SNRNP200, SNRPD1, SNRPD3, SPECC1, SPECC1L, SPTAN1, SPTBN1, SPTBN2, SRP14, SRP9, SRSF3, STK3, STK4, STOM, SVIL, SYNPO, TAF15, TCOF1, TECR, TJP1, TKT, TMOD1, TMOD3, TP53BP1, TPM1, TPM2, TPM3, TPM4, TPP1, TSFM, TUBA1B, TUBA4A, TUBB, TUBB3, TUBB4B, TUBB6, TWF1, TWF2, TXN, U2AF2, UACA, UBA1, UBB, UHRF1, USP5, VAPA, VIM, VPS13D, YBX1, YWHAB, YWHAE, YWHAG, YWHAQ, YWHAZ
